Paper: PMC4651051
Source: Rummagene, which extracts columns of genes from supplementary tables. Genes are given as human symbols even where the study used another organism, and not in the table's order.

Column: mmc2.docx-0-Gene; mmc1.docx-0-Gene
Genes (6): MUC1 MUC12 MUC13 MUC2 MUC4 MUC5AC
